Paper: PMC12219256
Gene lists read by software from the paper's tables and supplementary files (Rummagene). Names were converted to human gene symbols, whatever the organism studied; row order is not kept.

Column: 13059_2025_3630_MOESM9_ESM.docx-0-Gene_NAME
Genes (25): ACTC1, ATP1A1, COL2A1, FOS, LBH, MYBPC3, MYH6, MYH7, MYL2, MYL3, MYOM1, NAV1, NR2F2, PAM, SLC8A1, SORBS2, TGM2, TNNC1, TNNI1, TNNI3, TPM1, TTN, TUBA1B, VCAN, YBX1

Column: 13059_2025_3630_MOESM10_ESM.docx-0-ENSEMBL_ID; 13059_2025_3630_MOESM10_ESM.docx-0-Gene_Names
Genes (91): ABCC9, ABLIM1, ACTN1, AKAP6, APOD, AQP7, ATP13A3, CAMK1D, CAV1, CCDC141, CD36, CD9, CDH13, CDH2, CDIN1, CFH, CKMT2, CPNE8, CTNNA3, DPF3, ENG, ENOX1, EXOG, FHL2, FHOD3, GALNT17, HOOK2, ID2, LCLAT1, LDB2, LGALS3, LINGO1, LMO7, LMOD2, LPL, LRRC2, LRRTM3, MECOM, MGP, MLIP, MYBPC3, MYH6, MYH7, MYH7B, MYL2, MYL3, MYL4, MYL7, MYOM2, MYOM3, MYOZ2, NAMPT, NLGN1, NPPA, OBSCN, PACRG, PAM, PCDH7, PDE1C, PDK4, PDLIM1, PDLIM3, PDZRN3, PHACTR1, PIK3R1, PITPNC1, PKP2, PLA2G2A, PLCL1, PPARGC1B, PPM1K, PRKAG2, RASGEF1B, RBM20, RCAN2, RNF150, RYR2, SGCD, SLC26A3, SLIT3, SORBS2, SPHKAP, TBC1D4, TENM2, TENT5A, THSD4, TIMP1, TMEM178B, TMEM65, TTN, XPR1
